Paper: PMC8639439
Gene lists read by software from the paper's tables and supplementary files (Rummagene). Names were converted to human gene symbols, whatever the organism studied; row order is not kept.

Column: 41388_2021_Article_2032.nxml--Official_symbol
Caption: homologous recombination (HR). Germline or somatic mutation or down-regulation of HR factors including BRCA1, BRCA**2**  Expression of TLS pathway genes correlates with mutational load in cancerPol ηPol ιPol κREV1MAD2L2REV3LRAD18
Genes (15): POLM POLQ PRIMPOL POLA1 POLE POLI POLB DNTT POLL POLK POLN POLG POLH TERT REV1
